Paper: PMC13757520 (part 2 of 3)
Source: Rummagene, which extracts columns of genes from supplementary tables. Genes are given as human symbols even where the study used another organism, and not in the table's order.

Column: mmc2.xlsx-S13-TJR
Genes (974): ABHD14B ABL1 ACAN ACHE ACOT13 ACRBP ACTA2 ACTN2 ACY1 ADA ADAM12 ADAM8 ADAM9 ADAMTS13 ADAMTS8 ADGRG1 ADGRG2 ADH1B ADH4 AFM AFP AGR2 AGXT AHCY AHNAK2 AIF1 AK2 AKT2 AKT3 ALDH3A1 AMBP AMFR ANGPT2 ANKMY2 ANXA10 ANXA11 ANXA2 ANXA3 AOC3 AP1G2 AP3B1 APOA2 APOBR APOH APOM APPL2 APRT ARAF ARB2A AREG ARHGAP45 ARHGEF1 ARHGEF10 ARHGEF12 ARHGEF5 ART3 ASGR1 ASGR2 ASPN ASS1 ATG16L1 ATOX1 ATP5IF1 ATP6V1G1 ATRAID ATRN ATXN10 ATXN2L AXIN1 B2M B3GNT7 B4GALT1 B4GAT1 BAG4 BAG6 BANK1 BAX BCAM BCAN BCAT1 BCL2L1 BECN1 BGLAP BIN2 BLMH BLOC1S3 BNIP3L BPIFA2 BRAP BRK1 BSG BTD BTN2A1 BTN3A2 C19orf12 C1QA C1RL C1orf116 C2 C4BPB C5 C6orf58 C9 CA12 CA13 CA5A CACNB3 CACYBP CALCOCO1 CALCOCO2 CAMKK1 CAMSAP1 CANT1 CAPG CASP2 CASP3 CBLN4 CC2D1A CCDC80 CCER2 CCL14 CCL18 CCL21 CCL23 CCL28 CCL3 CCL7 CCN3 CCN4 CCN5 CD101 CD164 CD226 CD27 CD274 CD276 CD28 CD300A CD300C CD300E CD300LF CD300LG CD302 CD4 CD40 CD46 CD5L CD63 CD69 CD7 CD74 CD79B CD80 CD83 CD84 CD93 CD99 CD99L2 CDC26 CDC27 CDC37 CDC42BPB CDCP1 CDH3 CDHR1 CDHR2 CDK5RAP3 CDKN1A CDKN2D CDNF CDON CDSN CELA2A CELA3A CEP170 CEP20 CEP85 CETN2 CETN3 CFD CFHR2 CFHR5 CFP CGREF1 CHAC2 CHCHD10 CHCHD6 CHGA CHI3L1 CHIT1 CHRDL1 CIAPIN1 CIRBP CKAP4 CKB CLEC14A CLEC1A CLEC3B CLEC4D CLEC5A CLGN CLIP2 CLPP CLTA CMC1 CMIP CNDP1 CNP CNPY4 CNTN1 CNTN2 CNTN5 COL15A1 COL18A1 COL1A1 COL24A1 COL3A1 COL4A1 COL5A1 COL6A3 COL9A1 COLEC12 COMMD1 COMMD9 COMP CORO1A COX5B CPA2 CPVL CPXM2 CRACR2A CRELD1 CRELD2 CRIM1 CRKL CRTAC1 CRTAM CRYBB1 CRYZL1 CSF1 CSNK2A1 CSPG4 CSRP3 CST1 CST3 CSTB CTHRC1 CTSL CTSS CTSV CXADR CXCL13 CXCL14 CXCL16 CXCL3 CXCL8 CXCL9 CYB5R2 CYTL1 DAAM1 DAB2 DAG1 DAPP1 DARS1 DBI DBN1 DBNL DCN DCTD DCTN6 DCTPP1 DCXR DDAH1 DDHD2 DFFA DGKA DLG4 DLK1 DLL1 DMD DNAJA2 DNAJB6 DNAJC9 DNER DNM3 DNMBP DOK1 DOK2 DPEP2 DPP6 DPY30 DRAXIN DRG2 DSC2 DSCAM DTD1 DTNB DTX3 DUT DYNLT3 EBAG9 ECHDC3 ECI2 EDA2R EDN1 EEF1D EFCAB14 EFNA1 EFNA4 EGF EGFR EHBP1 EIF2AK2 EIF4B EIF4E EIF4EBP1 EIF4G1 ELAC1 ELN ENAH ENO1 ENO2 ENO3 ENPP5 ENPP6 ENPP7 ENTPD2 EPHA2 EPHB4 EPO ERBB2 ERBB4 ERBIN ERMAP ERP29 ESAM ESM1 ESYT2 EVI5 F11R F13B F2R F3 FABP2 FABP3 FABP5 FABP6 FADD FAM13A FAM3C FAM3D FBLN2 FCAR FCER1A FGD3 FGF2 FGF23 FGF5 FGFBP1 FGL1 FIS1 FKBP14 FKBP1B FKBP4 FKBP5 FKBPL FLRT2 FNDC1 FNTA FOLR1 FOLR2 FOXJ3 FOXO1 FST FSTL1 FTCD FXYD5 FYB1 GADD45GIP1 GALNT5 GAPDH GAST GCC1 GCHFR GDF15 GDNF GET3 GFRA1 GFRA3 GGACT GGH GHR GIGYF2 GIMAP8 GIPC3 GIT1 GLO1 GLOD4 GLRX5 GM2A GMFG GNE GOLM2 GOPC GORASP2 GP1BB GP2 GP6 GPD1 GPI GPNMB GPR158 GRAP2 GRN GRPEL1 GRSF1 GSR GSTA1 GSTA3 GUCA2A HAO1 HARS1 HAVCR2 HBZ HCLS1 HDGFL2 HEXIM1 HGS HHEX HJV HMGCL HMOX1 HMOX2 HNRNPUL1 HPCAL1 HPGDS HPSE HRC HS1BP3 HS6ST2 HSBP1 HSD17B14 HSPA1A HSPB1 HSPB6 HSPG2 HYOU1 ICA1 ICAM2 IDS IFI30 IFNGR1 IFNGR2 IGFBP1 IGFBP2 IGFBP4 IGFBPL1 IGSF9 IKBKG IL10 IL10RB IL15 IL17RA IL18BP IL18R1 IL1RN IL2RA IL32 IL4R IL6 IL7 IMMT IMPA1 IMPACT INPP1 INPP5D INPPL1 INSL4 IQGAP2 IRAG2 IRAK1 IRAK4 ISLR2 IST1 ITGA11 ITGB1BP2 ITIH4 JAM2 JAM3 JPT2 KAZN KCTD5 KIAA0319 KIF1C KIFBP KLK1 KLK11 KLK4 KLKB1 KRT18 KRT19 KYNU L3HYPDH LACTB2 LAIR1 LAMA4 LAMP3 LAMTOR5 LARP1 LAT LAT2 LATS1 LAYN LBR LCN15 LCN2 LCP1 LDLR LDLRAP1 LECT2 LEFTY2 LEP LETM1 LGALS1 LGALS3 LGALS4 LGALS8 LGALS9 LILRB4 LMNB1 LMNB2 LMOD1 LPO LRCH4 LRG1 LRP1 LRP11 LRRC25 LRRFIP1 LRRN1 LTA4H LTBP2 LTBR LYN MAD1L1 MAN2B2 MANF MANSC1 MAP2 MAP2K1 MAP2K6 MAP3K5 MAP4K5 MAPK9 MAPKAPK2 MARS1 MASP1 MATN2 MATN3 MAVS MAX MB MCFD2 MDK MECR MED18 MEGF9 MEP1B MESD METAP2 MGLL MGMT MIF MILR1 MINDY1 MINK1 MITD1 MMP1 MMP12 MMP7 MOCS2 MPHOSPH8 MPI MPIG6B MSLN MSR1 MSRA MSTN MTDH MTIF3 MTSS1 MUC13 MYBPC1 MYDGF MYH9 MYL3 MYOC MZB1 NAA80 NACC1 NAGK NARS1 NBL1 NCAM1 NCAN NCK2 NCR3LG1 NCS1 NDUFB7 NDUFS6 NECAP2 NECTIN2 NECTIN4 NEFL NELL1 NELL2 NEXN NFATC1 NFE2 NFKB1 NFKBIE NFU1 NHERF1 NMI NOS1 NPC2 NPDC1 NPHS1 NPL NPTN NPY NRCAM NRGN NRP2 NT5C NT5C1A NT5E NUB1 NUCB2 NUDC NUDT16 NUDT5 NUMB OCLN OGFR OGN OMD OMG OPHN1 OPLAH ORM1 OSCAR OTUD7B OXCT1 OXT P4HB PACS2 PAEP PAFAH2 PAGR1 PALM2AKAP2 PAMR1 PARK7 PAXX PCBD1 PCBP2 PCYT2 PDAP1 PDCD1 PDCD1LG2 PDCD5 PDCD6 PDE5A PDIA3 PDIA4 PDLIM5 PDLIM7 PDZD2 PENK PF4 PGA4 PGD PGF PGLYRP1 PHACTR2 PHLDB1 PIBF1 PIK3IP1 PILRA PKD2 PLA2G2A PLA2G4A PLAU PLAUR PLCB2 PLEKHO1 PLIN3 PLSCR3 PMS1 PMVK POF1B POLR2F POSTN PPIB PPL PPM1F PPP1CC PPP1R12A PPP1R14A PPP1R2 PPP1R9B PPP2R5A PPP3R1 PPY PRCP PRDX1 PRDX5 PRELP PRG2 PRKAB1 PRKAR1A PRKAR2A PRKG1 PRND PRSS8 PRTFDC1 PRTN3 PSAP PSAPL1 PSG1 PSIP1 PSTPIP2 PTGES2 PTH PTH1R PTN PTPN1 PTPN6 PTPRB PTPRC PTX3 PVR RAB10 RAB27B RAB2B RAB33A RABEP1 RABGAP1L RAD23B RARRES2 RBFOX3 RBM17 RBP2 RBPMS2 REEP4 REG1A REG1B RELT REN RETN RGCC RGMA RGS10 RHOC RIDA RILPL2 RNASE1 RNASE4 RNASE6 RNASET2 RNF149 RNF5 ROBO4 ROR1 RP2 RRAS RSPO3 RWDD1 S100A12 S100P SAMD9L SCAMP3 SCARB2 SCARF1 SCARF2 SCLY SCPEP1 SCRG1 SDCCAG8 SEL1L SELENOP SELPLG SEPTIN8 SERPINA4 SERPINB1 SERPINB6 SERPINB8 SERPINB9 SERPINH1 SETMAR SEZ6L2 SFRP1 SFRP4 SGSH SH2B3 SHISA5 SIGLEC1 SIGLEC9 SIRPA SIRPB1 SIRT2 SKAP2 SLA2 SLAMF8 SLMAP SMAD2 SMOC1 SMOC2 SMTN SNAP23 SNAPIN SNRPB2 SNX15 SNX9 SOD2 SORBS1 SORD SOST SPART SPINT1 SPON1 SPON2 SPP1 SPRY2 SPTLC1 SRC SRPK2 SRPX SSNA1 STAMBP STAT2 STAT5B STIP1 STK11 STK4 STX4 STX8 STXBP1 SUGP1 SUGT1 SULT1A1 SUSD5 SWAP70 SYAP1 SYTL4 TAB2 TACC3 TAFA5 TALDO1 TARBP2 TAX1BP1 TBC1D23 TBC1D5 TBCA TBCB TBCC TCN2 TCOF1 TDRKH TFF1 TFF2 TFF3 TFPI2 TFRC TGFA TGFB1 TGFBI TGFBR2 TGOLN2 THBD THBS4 THOP1 THPO THY1 TIA1 TIMD4 TIMM10 TIMP1 TIMP2 TJAP1 TMED8 TMSB10 TNC TNF TNFAIP2 TNFRSF10A TNFRSF10B TNFRSF11A TNFRSF11B TNFRSF12A TNFRSF14 TNFRSF19 TNFRSF1A TNFRSF1B TNFRSF4 TNFRSF8 TNFRSF9 TNFSF13 TNFSF8 TNIP1 TOMM20 TOP2B TP53I3 TPD52L2 TPK1 TPMT TRDMT1 TREM2 TREML1 TREML2 TRIAP1 TRIM25 TSC22D1 TSHB TSPYL1 TST TWF2 TXLNA TXN TXNDC15 TXNDC5 TXNDC9 TXNRD1 TYMP UBE2L6 ULBP2 UMOD UPB1 USO1 USP25 VAMP8 VASP VAT1 VAV3 VCAM1 VCAN VEGFA VEGFB VPS28 VPS37A VPS4B VPS53 VSIG2 VSIG4 VSNL1 VTA1 WARS1 WASF1 WASHC3 WFDC2 WFIKKN1 WNT9A XCL1 XG XIAP XPNPEP2 YAP1 YARS1 YES1 YTHDF3 YWHAQ ZBTB16 ZBTB17 ZNRD2

Column: mmc2.xlsx-S13-TKR
Genes (380): A1BG ABL1 ACAN ACHE ACTA2 ADA ADAM12 ADAM8 ADAM9 ADAMTS13 ADAMTS8 ADGRG1 ADH1B ADH4 AFM AFP AGR2 AGXT AHNAK2 ALDH3A1 AMBP ANGPT2 ANXA10 AOC3 APOA2 APOBR APOM APRT AREG ARHGEF5 ART3 ASGR1 ASGR2 ASS1 ATRAID ATRN ATXN10 B2M B4GALT1 BCAN BCAT1 BGLAP BNIP3L BPIFA2 BRK1 BSG BTD BTN2A1 C1QA C1QTNF1 C9 CA12 CA5A CA9 CAMKK1 CAPG CBLN4 CCDC80 CCER2 CCL7 CCL8 CCN3 CCN4 CD160 CD27 CD274 CD276 CD28 CD300A CD300C CD302 CD4 CD46 CD5L CD7 CD74 CD79B CD80 CD83 CD93 CD99 CDC26 CDC27 CDCP1 CDH3 CDHR2 CDSN CELA2A CELA3A CES3 CFB CFP CHCHD10 CHGA CHI3L1 CHIT1 CKAP4 CKB CLEC14A CLEC1A CLEC3B CLEC5A CNTN1 CNTN2 CNTN5 COL18A1 COL1A1 COL24A1 COL5A1 COL6A3 COL9A1 COLEC12 COMMD9 COMP CPA2 CPB2 CRTAC1 CRTAM CSPG4 CSTB CTSH CTSL CXCL14 CXCL8 CXCL9 CYTL1 DBI DCN DCXR DLK1 DNER DNM3 DNMBP DPEP2 DPP6 DPY30 DRAXIN DSC2 DTX3 ECHDC3 EDA2R EEF1D EFCAB14 EFNA1 EFNA4 EGFR ELN ENAH ENO3 ENPP5 ENPP6 EPHA2 EPHB4 ERBB2 ERBB3 ERBB4 F13B FABP3 FABP5 FABP6 FAM3D FCN2 FGA FGF23 FGL1 FKBP4 FLRT2 FOLR1 FSTL1 FTCD GALNT5 GAST GCHFR GDF15 GDNF GFRA1 GFRA3 GFRAL GGH GHR GIGYF2 GLO1 GM2A GP2 GPNMB GRN GSR GSTA1 GSTA3 GUCA2A HAO1 HAVCR2 HMOX1 HPGDS HSD17B14 HSPG2 IDS IFI30 IFNGR2 IGFBP1 IGFBP2 IGFBP4 IGFBPL1 IGSF9 IL10 IL10RB IL12RB1 IL18 IL18BP IL1RN IL2RA IL4R IMMT ITGB1BP2 KIF1C KLK11 KLK4 KLKB1 KRT19 LAIR1 LAYN LCP1 LDLR LGALS1 LGALS3 LGALS4 LGALS9 LILRB4 LMNB1 LMNB2 LRP11 LRRC25 LRRFIP1 LRRN1 LTA4H LTBP2 LTBR LUZP2 MAD1L1 MAN2B2 MASP1 MATN3 MDK MEGF9 MEP1B MILR1 MMP12 MMP7 MSR1 MUC13 MYOC NBL1 NCAM1 NCAN NCR3LG1 NCS1 NECTIN2 NECTIN4 NELL1 NELL2 NMI NPC2 NPDC1 NPL NPY NRCAM NRP2 NUDT5 OCLN OGN OMD OSCAR OXT PAEP PAMR1 PDCD1 PDCD1LG2 PGA4 PGF PHLDB1 PIK3IP1 PKD2 PLAUR PLIN3 POF1B POLR2F POSTN PRCP PRDX1 PRELP PRG2 PRND PROS1 PRSS8 PSAP PSPN PTH PTN PTPRN2 RBFOX3 REG1A REG1B REN RNASE1 RNASE4 RNASE6 RNASET2 RNF149 S100A12 SCARB2 SCARF2 SCGB1A1 SCGN SCRG1 SEPTIN8 SERPINA4 SEZ6L2 SGSH SHISA5 SIGLEC9 SIRPB1 SLAMF8 SNCG SOST SPINT1 SPON1 SPON2 SPP1 SUSD5 TAFA5 TALDO1 TCN2 TFF1 TFF2 TFF3 TFPI TFRC TGFBI TGFBR2 TGOLN2 THBS4 THY1 TIMD4 TIMP2 TMSB10 TNC TNF TNFRSF10A TNFRSF10B TNFRSF11A TNFRSF11B TNFRSF14 TNFRSF19 TNFRSF1A TNFRSF1B TNFRSF4 TNFRSF8 TNFRSF9 TP53I3 TPK1 TREM2 TSHB TXN TYMP ULBP2 UMOD UPB1 VCAM1 VCAN VSIG2 VSIG4 VSNL1 WARS1 WASF1 WFDC2 WNT9A XG XPNPEP2 YAP1 ZBTB17

Column: mmc2.xlsx-S13-THR
Genes (613): ABL1 ACAN ACHE ACOT13 ACRBP ACTA2 ADAM12 ADAM8 ADAM9 ADH4 AHCY AHNAK2 AK2 AKT2 ALDH3A1 AMBP ANGPT2 ANKMY2 AP3B1 APOA2 APOBR ARAF AREG ARFIP1 ARHGEF1 ART3 ASGR1 ASGR2 ASPN ASS1 ATG16L1 ATOX1 ATP5IF1 ATP6V1G1 ATXN2L AXIN1 B2M BANK1 BAX BCAN BCAT1 BCL2L1 BGLAP BNIP3L BPIFA2 BRAP BRK1 BSG BTN3A2 C1R C1RL C1S C2 C2orf69 C4BPB C5 C6orf58 C9 CA13 CACNB3 CACYBP CALCOCO1 CALCOCO2 CAMKK1 CANT1 CAPG CASP2 CASP3 CCDC80 CCL14 CCL18 CCL7 CCN3 CCN4 CD101 CD164 CD226 CD274 CD276 CD300A CD300C CD300E CD300LF CD302 CD36 CD4 CD40 CD6 CD63 CD69 CD74 CD80 CD83 CD93 CD99L2 CDC26 CDC42BPB CDCP1 CDK5RAP3 CDKN2D CETN3 CFD CFHR4 CFHR5 CFI CHAD CHCHD10 CHCHD6 CHGA CHI3L1 CHIT1 CIRBP CKAP4 CKB CLEC14A CLEC3B CLEC4D CLEC5A CLIP2 CLPP CMC1 CMIP CNDP1 CNPY4 CNTN1 CNTN2 COL15A1 COL18A1 COL1A1 COL24A1 COL2A1 COL4A1 COL5A1 COL6A3 COL9A1 COLEC12 COMMD1 COMMD9 COMP COX5B CPXM2 CRELD1 CRELD2 CRKL CRTAC1 CRYBB1 CRYZL1 CSPG4 CSRP3 CSTB CTHRC1 CTSL CTSV CXADR CXCL16 CXCL8 CYB5R2 DAAM1 DAB2 DAG1 DAPP1 DARS1 DBI DBN1 DBNL DCN DCTD DCTPP1 DCXR DFFA DGKA DLG4 DLK1 DLL1 DMD DNER DNM3 DOK1 DOK2 DPP6 DPY30 DRAXIN DSC2 DTD1 DTNB DTX3 DUT EBAG9 ECI2 EDA2R EDN1 EFCAB14 EFNA1 EFNA4 EGF EGFR EHBP1 EIF4G1 ELAC1 ELN ENAH ENO1 ENO2 EPHA2 EPHB4 ERMAP ERP29 ESAM EVI5 F11R F2R F3 FABP2 FABP3 FABP5 FADD FAM3C FBLN2 FCAR FCER1A FGF2 FGF23 FGF5 FGFBP1 FKBP14 FKBP4 FKBP5 FLRT2 FNDC1 FNTA FOXJ3 FST FSTL1 FTCD FYB1 GADD45GIP1 GALNT5 GAST GATD3 GCC1 GDF15 GFER GFRA1 GHR GIMAP8 GIPC3 GIT1 GM2A GMFG GNE GOLM2 GOPC GORASP2 GP2 GP6 GPI GPNMB GPR158 GRAP2 GRSF1 GSR GSTA1 GTPBP2 HARS1 HAVCR2 HBZ HDGFL2 HEXIM1 HMGCL HMOX1 HMOX2 HNRNPUL1 HPCAL1 HPGDS HPSE HRC HS1BP3 HSD17B14 HSPB1 HSPB6 HSPG2 HYOU1 ICA1 ICAM2 IFI30 IGF1R IGFBP1 IGFBP2 IGFBP4 IL10RB IL18BP IL1RN IL2RA IL32 IL6 IL7 IMMT INPP1 INSL4 INSL5 IRAK4 ITGA6 ITGB1BP2 ITIH4 JAM3 JPT2 KAZN KCTD5 KIAA0319 KIFBP KLK4 KYNU LACTB2 LAIR1 LAMP3 LAMTOR5 LAT LATS1 LAYN LCN15 LDLRAP1 LECT2 LEP LETM1 LGALS1 LGALS3 LGALS9 LILRB4 LMNB1 LMNB2 LONP1 LPO LRG1 LRP1 LRPAP1 LRRC25 LRRFIP1 LRRN1 LTA4H LTBP2 LTBR LYN MAD1L1 MANF MAP2 MAP2K1 MAP2K6 MAP4K5 MAPK9 MARS1 MASP1 MATN3 MAVS MAX MB MCFD2 MDK MECR MED18 MESD METAP1D MGMT MILR1 MINDY1 MINK1 MITD1 MMP1 MMP12 MOCS2 MPI MPIG6B MSLN MSR1 MSTN MTDH MTIF3 MYBPC1 MYDGF MYL3 MYOM3 NAA80 NACC1 NARS1 NBL1 NCAN NCK2 NCR3LG1 NCS1 NDUFB7 NDUFS6 NECAP2 NECTIN2 NECTIN4 NEFL NELL1 NELL2 NEXN NFE2 NFU1 NHERF1 NMI NOS1 NPC2 NPDC1 NPL NRGN NRP2 NT5C1A NUCB2 NUDC NUDT16 NUDT5 NUMB OCLN OGN OMD OMG OPHN1 OPLAH ORM1 OSCAR OTUD7B OXCT1 PACS2 PAEP PAFAH2 PALM2AKAP2 PCBP2 PCYT2 PDAP1 PDCD1 PDCD1LG2 PDCD6 PDIA3 PDIA4 PDLIM5 PDLIM7 PDZD2 PF4 PGA4 PGF PHLDB1 PIBF1 PILRA PINLYP PKD2 PLA2G4A PLAU PLAUR PLIN3 PLXNA4 PMVK POLR2F POSTN PPBP PPIB PPM1F PPP1CC PPP1R2 PPP1R9B PPP2R5A PPP3R1 PRCP PRDX5 PRELP PRG2 PRKAB1 PRKG1 PRND PRTFDC1 PRTN3 PSAP PSG1 PSIP1 PSTPIP2 PTGES2 PTH1R PTN PTPN1 PTPRC RAB10 RAB27B RARRES2 RBFOX3 RBM17 RBP2 RBPMS2 REN RGCC RGS10 RHOC RILPL2 RNASE1 RNASE4 RNASE6 RNF149 RRAS RSPO3 S100A12 SAMD9L SCARB2 SCARF1 SCARF2 SCPEP1 SCRG1 SEPTIN8 SERPINA3 SERPINB1 SERPINB6 SERPINB9 SERPINH1 SETMAR SEZ6L2 SHISA5 SIGLEC1 SIRPB1 SIRT2 SLA2 SLMAP SMAD2 SMOC1 SMOC2 SNAP23 SNAPIN SNX9 SOD2 SORBS1 SOST SPART SPINT1 SPON2 SPP1 SPRY2 SPTLC1 SRPX STAT2 STK4 STX8 SUGT1 SULT1A1 SUSD2 SUSD5 SWAP70 SYAP1 TAB2 TACC3 TALDO1 TBCB TCOF1 TFRC TGFB1 TGFBR2 TGOLN2 THBS2 THBS4 THPO THY1 TIA1 TIMD4 TIMP1 TMED8 TMSB10 TNC TNFAIP2 TNFRSF10B TNFRSF11A TNFRSF14 TNFRSF19 TNFRSF1A TNFRSF1B TNFRSF4 TNFRSF8 TNFRSF9 TNFSF12 TNFSF13B TOMM20 TOP2B TPD52L2 TPK1 TREH TREM2 TREML1 TRIAP1 TRIM24 TSC22D1 TSHB TWF2 TXLNA TXNDC15 TXNDC5 TYMP UBE2L6 ULBP2 UMOD UPB1 USP25 VAMP8 VASP VAT1 VAV3 VEGFA VSIG2 WARS1 WASHC3 WFDC2 WIF1 WNT9A XIAP YAP1 YARS1 YTHDF3 ZBTB17 ZNRD2

Column: mmc2.xlsx-S14-Protein_name
Genes (2118): A1BG AAMDC AARSD1 ABCA2 ABHD14B ABL1 ABRAXAS2 ACAA1 ACADSB ACAN ACE2 ACHE ACOT13 ACP1 ACP5 ACP6 ACRBP ACTA2 ACTN2 ACVRL1 ACY1 ACY3 ACYP1 ADA ADA2 ADAM12 ADAM15 ADAM22 ADAM23 ADAM8 ADAM9 ADAMTS13 ADAMTS15 ADAMTS16 ADAMTS8 ADAMTSL2 ADAMTSL4 ADAMTSL5 ADCYAP1R1 ADD1 ADGRB3 ADGRD1 ADGRE1 ADGRE2 ADGRE5 ADGRF5 ADGRG1 ADGRG2 ADH1B ADH4 ADIPOQ ADM AFM AFP AGER AGR2 AGRN AGRP AGT AGXT AHCY AHNAK AHNAK2 AHSG AHSP AIF1 AIF1L AIFM1 AK1 AK2 AKR1B1 AKT1S1 AKT2 AKT3 ALCAM ALDH1A1 ALDH3A1 ALPP AMBN AMBP AMFR AMIGO2 AMN AMOT AMOTL2 AMPD3 AMY2A AMY2B ANG ANGPT1 ANGPT2 ANGPTL1 ANGPTL2 ANGPTL3 ANGPTL4 ANGPTL7 ANKMY2 ANKRD54 ANPEP ANXA10 ANXA11 ANXA2 ANXA3 ANXA4 AOC3 AP1G2 AP3B1 APBB1IP APCS APEX1 APLP1 APOA1 APOA2 APOA4 APOBR APOC1 APOD APOE APOF APOH APOL1 APOM APP APPL2 APRT ARAF ARB2A AREG ARF6 ARFIP1 ARG1 ARHGAP1 ARHGAP25 ARHGAP45 ARHGEF1 ARHGEF10 ARHGEF12 ARHGEF5 ARL13B ARL2BP ARSA ARSB ART3 ASAH1 ASAH2 ASGR1 ASGR2 ASPN ASPSCR1 ASRGL1 ASS1 ATG16L1 ATG4A ATOX1 ATP5IF1 ATP6V1F ATP6V1G1 ATRAID ATRN ATXN10 ATXN2 ATXN2L ATXN3 AXIN1 AXL AZI2 AZU1 B2M B3GNT7 B4GALT1 B4GAT1 BACC1 BACH1 BAG3 BAG4 BAG6 BAIAP2 BANK1 BAX BCAM BCAN BCAT1 BCHE BCL2 BCL2L1 BCL2L11 BCR BDNF BECN1 BGLAP BGN BID BIN2 BLMH BLNK BLOC1S3 BLVRB BMP10 BMP4 BMP6 BMPER BNIP3L BOC BOLA1 BPIFA2 BPIFB1 BPIFB2 BRAP BRK1 BSG BST1 BST2 BTC BTD BTN1A1 BTN2A1 BTN3A2 C19orf12 C1QA C1QL2 C1QTNF1 C1QTNF5 C1QTNF9 C1R C1RL C1S C1orf116 C1orf56 C2 C2CD2L C2orf69 C3 C4BPB C5 C6orf58 C7 C8B C9 C9orf40 CA1 CA11 CA12 CA13 CA14 CA2 CA3 CA4 CA5A CA6 CA9 CACNB3 CACYBP CALB1 CALCA CALCB CALCOCO1 CALCOCO2 CAMKK1 CAMSAP1 CANT1 CAPG CAPS CARHSP1 CASP10 CASP2 CASP3 CASP4 CASP7 CASP8 CAT CBLIF CBLN4 CC2D1A CCDC50 CCDC80 CCER2 CCL11 CCL13 CCL14 CCL15 CCL16 CCL17 CCL18 CCL19 CCL2 CCL20 CCL21 CCL22 CCL23 CCL24 CCL25 CCL26 CCL27 CCL28 CCL3 CCL4 CCL5 CCL7 CCL8 CCN1 CCN2 CCN3 CCN4 CCN5 CCS CCT5 CD101 CD109 CD14 CD160 CD163 CD164 CD177 CD1C CD200 CD200R1 CD207 CD209 CD22 CD226 CD244 CD248 CD27 CD274 CD276 CD28 CD2AP CD300A CD300C CD300E CD300LF CD300LG CD302 CD33 CD34 CD36 CD38 CD4 CD40 CD40LG CD46 CD48 CD5 CD55 CD58 CD59 CD5L CD6 CD63 CD69 CD7 CD70 CD72 CD74 CD79B CD80 CD83 CD84 CD86 CD8A CD93 CD99 CD99L2 CDA CDC26 CDC27 CDC37 CDC42BPB CDCP1 CDH1 CDH15 CDH17 CDH2 CDH3 CDH5 CDH6 CDHR1 CDHR2 CDHR5 CDK5RAP3 CDKN1A CDKN2D CDNF CDON CDSN CEACAM1 CEACAM16 CEACAM19 CEACAM21 CEACAM5 CEACAM6 CEACAM8 CEBPB CELA2A CELA3A CELSR2 CEND1 CENPF CEP170 CEP20 CEP43 CEP85 CERT1 CES1 CES2 CES3 CETN2 CETN3 CFB CFC1 CFD CFH CFHR2 CFHR4 CFHR5 CFI CFP CGA CGREF1 CHAC2 CHAD CHCHD10 CHCHD6 CHGA CHGB CHI3L1 CHIT1 CHL1 CHMP1A CHMP6 CHRDL1 CHRDL2 CIAPIN1 CILP CIRBP CKAP4 CKB CLC CLEC10A CLEC11A CLEC14A CLEC1A CLEC1B CLEC3B CLEC4A CLEC4C CLEC4D CLEC4G CLEC4M CLEC5A CLEC6A CLEC7A CLGN CLIP2 CLMP CLPP CLPS CLSTN1 CLSTN2 CLSTN3 CLTA CLU CLUL1 CMC1 CMIP CNDP1 CNGB3 CNP CNPY4 CNST CNTN1 CNTN2 CNTN3 CNTN4 CNTN5 CNTNAP2 COCH COL15A1 COL18A1 COL1A1 COL24A1 COL28A1 COL2A1 COL3A1 COL4A1 COL5A1 COL6A3 COL9A1 COLEC12 COMMD1 COMMD9 COMP COMT COQ7 CORO1A COX5B CPA1 CPA2 CPA4 CPB1 CPB2 CPE CPM CPOX CPPED1 CPQ CPVL CPXM1 CPXM2 CR1 CR2 CRACR2A CRADD CREG1 CRELD1 CRELD2 CRH CRHBP CRIM1 CRIP2 CRISP2 CRISP3 CRKL CRLF1 CRNN CRTAC1 CRTAM CRYBB1 CRYBB2 CRYGD CRYM CRYZL1 CSDE1 CSF1 CSF1R CSF2 CSF2RA CSF2RB CSF3 CSF3R CSNK2A1 CSPG4 CSRP3 CST1 CST3 CST5 CST6 CST7 CSTB CTBS CTF1 CTHRC1 CTRB1 CTRC CTRL CTSB CTSC CTSD CTSE CTSF CTSH CTSL CTSO CTSS CTSV CTSZ CWC15 CX3CL1 CXADR CXCL1 CXCL10 CXCL11 CXCL12 CXCL13 CXCL14 CXCL16 CXCL17 CXCL3 CXCL5 CXCL6 CXCL8 CXCL9 CYB5R2 CYTL1 DAAM1 DAB2 DAG1 DAPP1 DARS1 DBH DBI DBN1 DBNL DCBLD2 DCN DCTD DCTN1 DCTN2 DCTN6 DCTPP1 DCXR DDAH1 DDC DDHD2 DDI2 DDR1 DDT DECR1 DENR DFFA DGCR6 DGKA DHPS DIABLO DIPK2B DKK1 DKK3 DKK4 DKKL1 DLG4 DLK1 DLL1 DMD DMP1 DNAJA2 DNAJA4 DNAJB1 DNAJB14 DNAJB2 DNAJB6 DNAJC21 DNAJC6 DNAJC9 DNER DNM1 DNM3 DNMBP DNPEP DNPH1 DOK1 DOK2 DPEP1 DPEP2 DPP10 DPP4 DPP6 DPP7 DPT DPY30 DRAXIN DRG2 DSC2 DSCAM DSG2 DSG3 DSG4 DTD1 DTNB DTX3 DTYMK DUSP3 DUT DXO DYNLT1 DYNLT3 EBAG9 ECE1 ECHDC3 ECHS1 ECI2 ECM1 EDA2R EDAR EDDM3B EDF1 EDIL3 EDN1 EEF1D EFCAB14 EFEMP1 EFHD1 EFNA1 EFNA4 EGF EGFL7 EGFLAM EGFR EGLN1 EHBP1 EHD3 EIF2AK2 EIF4B EIF4E EIF4EBP1 EIF4G1 ELAC1 ELAVL4 ELN ELOA ENAH ENDOU ENG ENO1 ENO2 ENO3 ENPP2 ENPP5 ENPP6 ENPP7 ENTPD2 ENTPD5 ENTPD6 ENTR1 EPCAM EPHA1 EPHA2 EPHA4 EPHB4 EPHB6 EPO EPPK1 EPS8L2 ERBB2 ERBB3 ERBB4 ERBIN EREG ERMAP ERN1 ERP29 ERP44 ESAM ESM1 ESYT2 EVI5 EXTL1 EZR F10 F11 F11R F12 F13B F2 F2R F3 F7 F9 FABP1 FABP2 FABP3 FABP4 FABP5 FABP6 FABP9 FADD FAM13A FAM171A2 FAM171B FAM20A FAM3B FAM3C FAM3D FAP FARSA FAS FASLG FBLN2 FBP1 FCAMR FCAR FCER1A FCER2 FCGR2A FCGR2B FCGR3B FCN1 FCN2 FCRL1 FCRL2 FCRL3 FCRL5 FCRL6 FCRLB FEN1 FETUB FGA FGD3 FGF19 FGF2 FGF21 FGF23 FGF5 FGFBP1 FGFBP2 FGFBP3 FGFR2 FGFR4 FGL1 FGR FHIT FIS1 FKBP14 FKBP1B FKBP4 FKBP5 FKBPL FLI1 FLRT2 FLT1 FLT3 FLT3LG FLT4 FMNL1 FN1 FNDC1 FNTA FOLR1 FOLR2 FOLR3 FOXJ3 FOXO1 FOXO3 FRZB FST FSTL1 FSTL3 FTCD FUCA1 FUOM FURIN FUS FUT1 FUT8 FXN FXYD5 FYB1 GABARAP GADD45GIP1 GAL GALNT10 GALNT2 GALNT3 GALNT5 GALNT7 GAPDH GAS6 GASK1A GAST GATD3 GBP1 GC GCC1 GCG GCHFR GCLM GCNT1 GDF15 GDF2 GDNF GET3 GFAP GFER GFRA1 GFRA2 GFRA3 GFRAL GGACT GGCT GGH GGT1 GGT5 GH1 GHR GHRL GIGYF2 GIMAP7 GIMAP8 GIP GIPC2 GIPC3 GIT1 GKN1 GLA GLB1 GLO1 GLOD4 GLRX GLRX5 GLYR1 GM2A GMFG GMPR GMPR2 GNAS GNE GNLY GNPDA1 GNPDA2 GOLGA3 GOLM2 GOPC GORASP2 GOT1 GP1BA GP1BB GP2 GP5 GP6 GPA33 GPC1 GPC5 GPD1 GPHA2 GPI GPKOW GPNMB GPR158 GPR15LG GPR37 GRAP2 GRHPR GRN GRP GRPEL1 GRSF1 GSN GSR GSTA1 GSTA3 GSTT2B GTPBP2 GUCA2A GUSB GYS1 GZMA GZMB GZMH HAGH HAO1 HARS1 HAVCR1 HAVCR2 HBEGF HBQ1 HBZ HCLS1 HDDC2 HDGF HDGFL2 HEG1 HEPACAM2 HEPH HEXIM1 HGF HGFAC HGS HHEX HIP1R HJV HMBS HMCN2 HMGCL HMOX1 HMOX2 HNMT HNRNPK HNRNPUL1 HPCAL1 HPGDS HPSE HRC HRG HS1BP3 HS3ST3B1 HS6ST1 HS6ST2 HSBP1 HSD11B1 HSD17B14 HSDL2 HSPA1A HSPA2 HSPB1 HSPB6 HSPG2 HTRA2 HYAL1 HYOU1 ICA1 ICAM1 ICAM2 ICAM3 ICAM4 ICAM5 ICOSLG IDO1 IDS IDUA IFI30 IFNAR1 IFNG IFNGR1 IFNGR2 IFNLR1 IGBP1 IGDCC4 IGF1R IGF2R IGFBP1 IGFBP2 IGFBP3 IGFBP4 IGFBP6 IGFBP7 IGFBPL1 IGSF21 IGSF3 IGSF8 IGSF9 IKBKG IL10 IL10RA IL10RB IL12B IL12RB1 IL13RA1 IL15 IL16 IL17C IL17D IL17RA IL17RB IL18 IL18BP IL18R1 IL18RAP IL19 IL1B IL1R1 IL1R2 IL1RAP IL1RN IL22 IL22RA1 IL2RA IL2RG IL31RA IL32 IL33R IL36R IL4R IL5RA IL6 IL6R IL6ST IL7 IL7R ILKAP IMMT IMPA1 IMPACT ING1 INHBB INHBC INPP1 INPP5D INPP5J INPPL1 INSL4 INSL5 INSR IPCEF1 IQGAP2 IRAG2 IRAK1 IRAK4 ISLR2 ISM1 IST1 ITGA11 ITGA2 ITGA5 ITGA6 ITGAL ITGAM ITGAV ITGB1 ITGB1BP2 ITGB2 ITGB5 ITGB6 ITGB7 ITGBL1 ITIH3 ITIH4 ITM2A ITPR1 JAM2 JAM3 JCHAIN JPT2 KAZALD1 KAZN KCTD5 KDR KEL KHK KIAA0319 KIF1C KIF22 KIFBP KIR2DL2 KIR2DL3 KIR3DL1 KIRREL2 KIT KITLG KLB KLF4 KLHL41 KLK1 KLK10 KLK11 KLK13 KLK14 KLK15 KLK4 KLK6 KLK7 KLK8 KLKB1 KLRB1 KLRD1 KLRF1 KLRK1 KRT18 KRT19 KRT5 KYAT1 KYNU L1CAM L3HYPDH LACRT LACTB2 LAG3 LAIR1 LAIR2 LAMA4 LAMB1 LAMP1 LAMP2 LAMP3 LAMTOR5 LAP3 LARP1 LAT LAT2 LATS1 LAYN LBP LBR LCAT LCN15 LCN2 LCP1 LDLR LDLRAP1 LECT2 LEFTY2 LEP LEPR LETM1 LGALS1 LGALS3 LGALS3BP LGALS4 LGALS8 LGALS9 LGMN LHB LHPP LIFR LILRA2 LILRA3 LILRA5 LILRA6 LILRB1 LILRB2 LILRB4 LILRB5 LIPF LMNB1 LMNB2 LMOD1 LONP1 LPA LPCAT2 LPL LPO LRCH4 LRG1 LRIG1 LRP1 LRP11 LRPAP1 LRRC25 LRRC37A2 LRRFIP1 LRRN1 LRTM2 LSP1 LTA LTA4H LTBP2 LTBP3 LTBR LUZP2 LXN LY6D LY75 LY9 LY96 LYN LYPD3 LYSMD3 LYVE1 LYZL2 LZTFL1 M6PR MAD1L1 MAMDC2 MAMDC4 MAN1A2 MAN2B2 MANF MANSC1 MAP2 MAP2K1 MAP2K6 MAP3K5 MAP4K5 MAPK9 MAPKAPK2 MARCO MARS1 MASP1 MATN2 MATN3 MAVS MAX MB MBL2 MCAM MCEMP1 MCFD2 MDGA1 MDH1 MDK MECR MED18 MEGF10 MEGF9 MELTF MEP1A MEP1B MEPE MERTK MESD MET METAP1D METAP2 MFAP4 MFAP5 MFGE8 MGLL MGMT MIA MIF MILR1 MINDY1 MINK1 MITD1 MLN MME MMP1 MMP10 MMP12 MMP3 MMP7 MMP8 MMP9 MNDA MOCS2 MOG MPHOSPH8 MPI MPIG6B MPO MRC1 MRI1 MRPL58 MSLN MSMB MSR1 MSRA MST1 MSTN MTDH MTHFSD MTIF3 MTSS1 MTSS2 MTUS1 MUC13 MUC2 MVK MXRA8 MYBPC1 MYBPC2 MYCBP2 MYDGF MYH9 MYL3 MYOC MYOM3 MZB1 MZT1 NAA80 NAAA NACC1 NADK NAGK NAGPA NAP1L4 NARS1 NBL1 NBN NCAM1 NCAM2 NCAN NCF2 NCK2 NCR1 NCR3LG1 NCS1 NDRG1 NDUFB7 NDUFS6 NECAP2 NECTIN2 NECTIN4 NEDD4L NEFL NEK7 NELL1 NELL2 NEO1 NEXN NFASC NFATC1 NFE2 NFKB1 NFKBIE NFU1 NFX1 NFYA NHERF1 NHERF2 NHLRC3 NID1 NID2 NINJ1 NIT1 NIT2 NME3 NMI NMNAT1 NOMO1 NOS1 NOS3 NOTCH1 NOTCH2 NOTCH3 NPC2 NPDC1 NPHS1 NPL NPPC NPTN NPTX1 NPTX2 NPTXR NPY NRCAM NRGN NRP1 NRP2 NSFL1C NT5C NT5C1A NT5C3A NT5E NTF3 NTF4 NTRK2 NTRK3 NUB1 NUCB2 NUDC NUDT16 NUDT2 NUDT5 NUMB NXPH1 NXPH3 OBP2B OCLN ODAM OGA OGFR OGN OLFM4 OLR1 OMD OMG OPHN1 OPLAH OPTC ORM1 OSCAR OSM OSMR OTUD6B OTUD7B OXCT1 OXT P4HB PACS2 PADI4 PAEP PAFAH2 PAG1 PAGR1 PAK4 PALM PALM2AKAP2 PAM PAMR1 PARK7 PARP1 PAXX PBLD PBXIP1 PCBD1 PCBP2 PCDH1 PCDH12 PCDH17 PCDH7 PCDH9 PCDHB15 PCSK7 PCSK9 PCYT2 PDAP1 PDCD1 PDCD1LG2 PDCD5 PDCD6 PDE5A PDGFA PDGFB PDGFC PDGFRA PDGFRB PDIA3 PDIA4 PDLIM5 PDLIM7 PDZD2 PEAR1 PEBP1 PECAM1 PENK PEPD PF4 PFKFB2 PGA4 PGD PGF PGLYRP1 PGLYRP2 PHACTR2 PHLDB1 PHOSPHO1 PHYKPL PI16 PI3 PIBF1 PIGR PIK3AP1 PIK3IP1 PILRA PILRB PINLYP PKD1 PKD2 PKLR PLA2G10 PLA2G15 PLA2G1B PLA2G2A PLA2G4A PLA2G7 PLAT PLAU PLAUR PLB1 PLCB2 PLEKHO1 PLG PLIN1 PLIN3 PLPBP PLSCR3 PLTP PLXDC1 PLXDC2 PLXNA4 PLXNB2 PLXNB3 PM20D1 PMS1 PMVK PNLIP PNLIPRP1 PNLIPRP2 PNMA1 PODXL PODXL2 POF1B POLR2F POMC PON1 PON2 PON3 POSTN PPBP PPCDC PPIB PPL PPM1F PPME1 PPP1CC PPP1R12A PPP1R14A PPP1R2 PPP1R9B PPP2R5A PPP3R1 PPY PQBP1 PRAP1 PRCP PRDX1 PRDX2 PRDX3 PRDX5 PRDX6 PRELP PRG2 PRG3 PRKAB1 PRKAR1A PRKAR2A PRKG1 PRKRA PRL PRND PROC PROK1 PROS1 PRR4 PRRT3 PRSS2 PRSS22 PRSS27 PRSS8 PRTFDC1 PRTG PRTN3 PSAP PSAPL1 PSCA PSG1 PSIP1 PSMD9 PSME1 PSME2 PSMG3 PSMG4 PSPN PSRC1 PSTPIP2 PTGDS PTGES2 PTGR1 PTH PTH1R PTN PTP4A3 PTPN1 PTPN6 PTPRB PTPRC PTPRF PTPRH PTPRM PTPRN2 PTPRR PTPRS PTPRZ1 PTRHD1 PTS PTX3 PVALB PVR PXN PYDC1 PYY QDPR QPCT QSOX1 RAB10 RAB11FIP3 RAB27B RAB2B RAB33A RAB37 RAB44 RAB6A RABEP1 RABEPK RABGAP1L RAD23B RANBP1 RARRES2 RASSF2 RBFOX3 RBKS RBM17 RBP2 RBP5 RBP7 RBPMS2 RECK REEP4 REG1A REG1B REG3A REG3G REG4 RELT REN RET RETN RGCC RGMA RGMB RGS10 RHOC RIDA RIGI RILP RILPL2 RLN2 RNASE1 RNASE10 RNASE3 RNASE4 RNASE6 RNASEH2A RNASET2 RNF149 RNF41 RNF43 RNF5 ROBO1 ROBO2 ROBO4 ROR1 RP2 RPE RRAS RRM2 RRM2B RSPO1 RSPO3 RTBDN RTN4IP1 RTN4R RUVBL1 RWDD1 S100A11 S100A12 S100A13 S100A14 S100A16 S100A4 S100G S100P SAMD9L SAT2 SBSN SCAMP3 SCARA5 SCARB2 SCARF1 SCARF2 SCG2 SCG3 SCGB1A1 SCGB3A1 SCGB3A2 SCGN SCLY SCN4B SCPEP1 SCRG1 SCRIB SCRN1 SDC1 SDC4 SDCCAG8 SDHB SDK2 SEC31A SEL1L SELE SELENOP SELL SELP SELPLG SEMA3F SEMA3G SEMA4C SEMA4D SEMA7A SEPTIN3 SEPTIN8 SEPTIN9 SERPINA11 SERPINA12 SERPINA3 SERPINA4 SERPINA5 SERPINA6 SERPINA7 SERPINA9 SERPINB1 SERPINB6 SERPINB8 SERPINB9 SERPINC1 SERPIND1 SERPINE1 SERPINE2 SERPINF1 SERPINF2 SERPING1 SERPINH1 SERPINI1 SERPINI2 SETMAR SEZ6 SEZ6L SEZ6L2 SF3B4 SFRP1 SFRP4 SFTPA2 SFTPD SGSH SH2B3 SH2D1A SH3BP1 SH3GLB2 SHBG SHISA5 SHMT1 SIAE SIGLEC1 SIGLEC10 SIGLEC5 SIGLEC6 SIGLEC7 SIGLEC8 SIGLEC9 SIRPA SIRPB1 SIRT2 SIT1 SKAP1 SKAP2 SLA2 SLAMF1 SLAMF6 SLAMF7 SLAMF8 SLC16A1 SLC39A14 SLC39A5 SLC51B SLITRK1 SLITRK2 SLITRK6 SLMAP SLURP1 SMAD1 SMAD2 SMAD5 SMNDC1 SMOC1 SMOC2 SMPD1 SMPDL3A SMTN SNAP23 SNAP25 SNAP29 SNAPIN SNCA SNCG SNED1 SNRPB2 SNX15 SNX9 SOD1 SOD2 SOD3 SORBS1 SORCS2 SORD SORT1 SOST SPAG1 SPARC SPARCL1 SPART SPINK1 SPINK2 SPINK4 SPINK5 SPINK6 SPINT1 SPINT2 SPINT3 SPOCK1 SPON1 SPON2 SPP1 SPRR3 SPRY2 SPTLC1 SRC SRP14 SRPK2 SRPX SSC4D SSC5D SSNA1 ST13 ST3GAL1 ST6GAL1 STAB2 STAM STAMBP STAT2 STAT5B STC1 STC2 STIP1 STK11 STK4 STX3 STX4 STX6 STX7 STX8 STXBP1 SUGP1 SUGT1 SULT1A1 SULT2A1 SUMF2 SUOX SUSD1 SUSD2 SUSD4 SUSD5 SWAP70 SYAP1 SYT1 SYTL4 TAB2 TACC3 TACSTD2 TAFA5 TALDO1 TANK TARBP2 TAX1BP1 TBC1D17 TBC1D23 TBC1D5 TBCA TBCB TBCC TBL1X TCL1A TCN1 TCN2 TCOF1 TCTN3 TDP1 TDRKH TEK TF TFF1 TFF2 TFF3 TFPI TFPI2 TFRC TG TGFA TGFB1 TGFBI TGFBR2 TGFBR3 TGM2 TGOLN2 THBD THBS2 THBS4 THOP1 THPO THTPA THY1 TIA1 TIE1 TIMD4 TIMM10 TIMM8A TIMP1 TIMP2 TIMP3 TIMP4 TINAGL1 TIPE2 TJAP1 TLR3 TMED8 TMEM106A TMEM132A TMEM25 TMPRSS11D TMPRSS15 TMPRSS5 TMSB10 TNC TNF TNFAIP2 TNFRSF10A TNFRSF10B TNFRSF10C TNFRSF11A TNFRSF11B TNFRSF12A TNFRSF13B TNFRSF13C TNFRSF14 TNFRSF17 TNFRSF19 TNFRSF1A TNFRSF1B TNFRSF21 TNFRSF4 TNFRSF6B TNFRSF8 TNFRSF9 TNFSF10 TNFSF11 TNFSF12 TNFSF13 TNFSF13B TNFSF14 TNFSF8 TNIP1 TNN TNR TNXB TOMM20 TOP1 TOP2B TOR1AIP1 TP53I3 TPD52L2 TPK1 TPMT TPP1 TPR TPSAB1 TRAF2 TRAF3 TRDMT1 TREH TREM2 TREML1 TREML2 TRIAP1 TRIM21 TRIM24 TRIM25 TRIM5 TRIM58 TSC22D1 TSHB TSPAN8 TSPYL1 TST TTR TWF2 TXLNA TXN TXNDC15 TXNDC5 TXNDC9 TXNRD1 TYMP TYRO3 UBAC1 UBE2L6 UBE2Z UBXN1 UFD1 ULBP2 UMOD UPB1 UROD USO1 USP25 USP8 UXS1 VAMP5 VAMP8 VASH1 VASN VASP VAT1 VAV3 VCAM1 VCAN VCPKMT VEGFA VEGFB VEGFC VEGFD VGF VIT VMO1 VNN1 VNN2 VPS28 VPS37A VPS4B VPS53 VSIG10 VSIG2 VSIG4 VSIR VSNL1 VSTM1 VTA1 VTI1A VWA1 VWC2 VWC2L VWF WARS1 WASF1 WASHC3 WDR46 WFDC1 WFDC12 WFDC2 WFIKKN1 WFIKKN2 WIF1 WNT9A WWP2 XCL1 XG XIAP XPNPEP2 YAP1 YARS1 YES1 YOD1 YTHDF3 YWHAQ ZBTB16 ZBTB17 ZFYVE19 ZHX2 ZNRD2 ZNRF4 ZP3
